Gene lists read by software from the paper's tables and supplementary files (Rummagene). Names were converted to human gene symbols, whatever the organism studied; row order is not kept.

Genes (5): PDGFRB, PECAM1, SELPLG, ICAM1, THBS1
Column: MCO2-7-e70946-s001.pdf-0-node2

Paper: PMC13501116
